Paper: PMC8275657
Source: Rummagene, which extracts columns of genes from supplementary tables. Genes are given as human symbols even where the study used another organism, and not in the table's order.

Column: 41598_2021_93498_MOESM1_ESM.docx-1-Supplementary_table_2_Proteins_differentially_expressed_in_the_discovery_study
Caption: progression presented an increase in SBP from baseline to follow-up visit (see Supplementary Table **1**)  Supplementary Information
Genes (37): A2M ADGRE2 ASAH2 BMPER BOC BRF1 C5 CADM1 CCL26 CD109 CD200R1 CLEC7A COLEC12 CST5 DCN EDA F2 GDNF GPC3 IDS IL1R1 IL5RA LAG3 MET MMP9 MPO NR1D1 NTRK3 PGK1 PLXNB2 POMC PROC SEMA3E SEMA6A SGTA SLITRK5 SPINT2
